Paper: PMC1201329
Gene lists read by software from the paper's tables and supplementary files (Rummagene). Names were converted to human gene symbols, whatever the organism studied; row order is not kept.

Column: gki792.nxml--Gene_symbol
Caption: tissue. Predicted functional effects for some of our novel splice variants are shown in **Table 2**  Predicted functional effects of selected novel splice formsCAPNS1GOSR2HLA-DMBITGAEGOLGA2LEF1NFKBIB/IKBβNOS2APCBP2PDHATIE1WBP2
Genes (11): CAPNS1, GOLGA2, GOSR2, HLA-DMB, ITGAE, LEF1, NOS2, PCBP2, PDHA1, TIE1, WBP2
